Gene lists read by software from the paper's tables and supplementary files (Rummagene). Names were converted to human gene symbols, whatever the organism studied; row order is not kept.

Genes (1052): A1BG, A2M, AASDHPPT, ABHD2, ACTA2, ACTB, ACTG1, ADAM9, ADD1, ADGRG1, ADSS2, AFAP1L2, AHI1, AIF1, AJAP1, AK1, AKAP9, AKIRIN1, ALCAM, ALOX5AP, ANGPTL2, ANK2, ANK3, ANKRD12, ANO3, ANOS1, ANP32A, ANP32B, ANP32E, ANXA1, ANXA5, AP2A2, AP3S1, APCDD1, APLP1, APLP2, APOC1, APOC2, APOD, APOE, APP, AQP4, ARC, ARF3, ARHGDIB, ARK2C, ARL8A, ARPC1A, ARPC1B, ARPC3, ASAH1, ASCL1, ASGR2, ASPM, ATAD2, ATCAY, ATL1, ATP1A2, ATP1A3, ATP1B1, ATP1B2, ATP2B1, ATP5F1E, ATP5MC1, ATP5PD, ATP6V0A1, ATP6V0C, ATP6V0E1, ATP9A, AURKA, AXL, B2M, BAD, BAG1, BAMBI, BASP1, BCAN, BCAS1, BCHE, BCL7A, BEX1, BEX2, BHLHE22, BIRC5, BLCAP, BLOC1S6, BMERB1, BMP7, BNIP3, BOLA3, BRD7, BTBD10, BTF3L4, BTG1, BTG2, C11orf96, C14orf132, C18orf32, C1QA, C1QB, C1QC, C1QTNF4, C1orf162, C21orf58, C3, CA2, CADM1, CADM2, CADM4, CALD1, CALM1, CALM2, CALR, CALU, CALY, CAMK2B, CAMK2N1, CAMK2N2, CAMLG, CAPG, CBFA2T2, CBX6, CCDC112, CCDC34, CCDC80, CCDC90B, CCN1, CCNA2, CCNB1, CCNB2, CCND1, CCNI, CCT8, CD14, CD1C, CD207, CD24, CD53, CD63, CD74, CD81, CD9, CD99, CDC20, CDC42, CDC42BPB, CDC42EP3, CDCA3, CDK1, CDK16, CDK18, CDK2AP1, CDK5R1, CDKN2D, CDKN3, CEBPD, CECR2, CELF3, CELF4, CELF5, CENPA, CENPE, CENPF, CENPH, CENPK, CENPM, CENPU, CENPW, CENPX, CEP15, CEP170, CHADL, CHCHD10, CHCHD6, CHD5, CHD7, CHGA, CHGB, CHI3L1, CHL1, CHPT1, CILK1, CKAP2, CKB, CKLF, CKS1B, CKS2, CLASP2, CLDN11, CLIC1, CLSPN, CLSTN1, CLSTN3, CLTB, CLU, CMPK1, CMTM5, CNN3, CNP, CNR1, CNRIP1, CNTN1, CNTNAP2, COA8, COL11A1, COL4A1, COL4A2, COL9A1, COL9A3, COPS9, CORO1A, COTL1, COX17, COX20, COX6A1, COX7A2, COX7C, COXFA4, CPE, CRABP1, CRB1, CREG2, CRMP1, CRYAB, CSDE1, CSPG5, CSRNP3, CST3, CSTB, CTSC, CTSH, CTSS, CTSZ, CXADR, CXXC5, CYBA, CYBB, DAAM1, DACH1, DBF4, DBI, DCK, DCX, DDR1, DDT, DEK, DENR, DESI2, DGCR6L, DGUOK, DICER1, DLGAP5, DLL1, DNER, DPF3, DPYSL2, DPYSL3, DSEL, DTD1, DTYMK, DUT, DYNC1H1, DYNLL2, DYNLT2B, E2F3, EBF3, ECT2, EDIL3, EDNRB, EEF1A1, EEF1G, EGFR, EGR1, EID2, EIF1, EIF3H, EIF3L, EIF4G2, ELAVL2, ELAVL3, ELAVL4, ELMOD1, EMP3, ENC1, ENO2, ENPP6, ENSA, EPB41, EPB41L2, EPN1, EPN2, ERBB3, ESCO2, ETV1, EVI2A, F3, FABP5, FABP7, FAM110B, FAM181B, FAM204A, FAM89A, FAM89B, FAU, FBXL15, FBXO5, FCER1G, FCGBP, FCGRT, FDPS, FEZ1, FGFBP3, FGFR3, FIBP, FKBP8, FNBP1L, FOS, FRMD4B, FSTL5, FTH1, FTL, GABARAP, GABARAPL2, GAL3ST1, GALNT13, GAP43, GAPDH, GAPT, GCSH, GDI1, GFAP, GINS2, GJA1, GLRX, GLUD1, GLUL, GMFG, GMNN, GNAQ, GNAS, GNB4, GNG3, GNG5, GPD1, GPM6B, GPR17, GPSM3, GRIA2, GRID2, GRIN2B, GRN, GSE1, GSN, GSTP1, GTSE1, H1-2, H1-3, H1-4, H1-5, H2AC20, H2AX, H2AZ1, H2AZ2, H3C2, H3C4, H4C3, HAS2, HCFC1R1, HDDC2, HECTD4, HELLS, HEPN1, HERPUD1, HES1, HES5, HEY1, HINT1, HK1, HLA-DMA, HLA-DMB, HLA-DPA1, HLA-DPB1, HLA-DQA1, HLA-DQB1, HLA-DRA, HLA-DRB1, HLA-DRB5, HMGB1, HMGB2, HMGCS1, HMGN2, HNRNPA2B1, HOPX, HRAS, HRK, HSD11B1L, HSP90AA1, HSPA5, HSPE1, HSPH1, HTRA1, HUWE1, ICAM3, ID1, ID2, ID4, IER2, IFI27L2, IFI30, IFNGR1, IGFBP2, IGFBP5, IGFBP7, IGFBPL1, IGSF11, IGSF6, IL18, IMMP1L, INA, INSM1, IRX1, ITGAV, ITGB1, ITGB1BP1, ITGB2, ITGB8, ITM2C, ITPR2, JAG1, JAML, JPT1, JUN, JUNB, KANK1, KCNS3, KGD4, KHDRBS3, KIAA0408, KIDINS220, KIF11, KIF20B, KIF5C, KIFAP3, KIZ, KLC1, KLF7, KLHL13, KLHL35, KNL1, KNSTRN, KPNA2, KPNA3, L1CAM, LAGE3, LAP3, LAPTM4A, LAPTM5, LARP1, LBH, LCP1, LDHB, LGALS1, LHX1, LIMA1, LIMS2, LMNB1, LMO4, LPGAT1, LRIG1, LRRN1, LSP1, LST1, LY6H, LYZ, MAB21L1, MAB21L2, MAD2L1, MAML2, MAP1B, MAP2, MAP2K2, MAP4K5, MAP6, MAPK6, MAPT, MBP, MCM4, MCUR1, MDFI, MDK, MEAF6, MEF2C, MEIS2, MEIS3, METAP2, METRN, METTL26, MFGE8, MGAT4C, MGST1, MGST3, MIF, MIS18BP1, MKI67, MLC1, MLLT11, MMP16, MOB3B, MOG, MORF4L1, MPC1, MPC2, MPZ, MPZL1, MRC2, MRPL1, MRPL21, MRPL57, MRPS21, MRPS24, MS4A6A, MS4A7, MSI2, MSMO1, MT-ATP6, MT-CO1, MT-CO2, MT-CO3, MT-CYB, MT-ND1, MT-ND2, MT-ND3, MT-ND4, MT-ND4L, MT-ND5, MT2A, MT3, MTCL3, MYG1, MYL12A, MYL6, MYO10, MYRF, MYT1, MYT1L, MZT2A, NAA10, NACA, NANOS1, NAP1L3, NASP, NCAM1, NCAN, NCF1, NCS1, NDC80, NDUFA12, NDUFA13, NDUFA8, NDUFAF2, NDUFB10, NDUFB6, NDUFB9, NDUFC2, NDUFS4, NDUFV3, NEFL, NEFM, NENF, NEUROD2, NEUROD6, NFASC, NFIA, NFIB, NFIX, NHLH1, NHLH2, NICOL1, NKAIN1, NKAIN4, NKX2-2, NMB, NNAT, NPC2, NPTX2, NPY, NR2F1, NR4A1, NRCAM, NREP, NRXN1, NRXN2, NRXN3, NSF, NSG1, NSG2, NT5DC2, NTM, NTRK2, NUDC, NUDT1, NUDT3, NUF2, NUSAP1, NXPH1, OAZ1, OLA1, OLFM1, OLIG1, OLIG2, OMG, ORC6, OST4, P4HA1, PACC1, PAK3, PAK5, PAM16, PAX6, PAXX, PBK, PBRM1, PCBD1, PCBP2, PCDH15, PCDH9, PCDHGB6, PCLAF, PCLO, PCNA, PCSK1N, PDE4B, PDGFA, PDGFRA, PDIA6, PDPN, PDXK, PEA15, PEBP1, PEG10, PFDN1, PFDN4, PFN1, PGM2L1, PGRMC1, PHLDA1, PHPT1, PID1, PIGP, PILRA, PKIA, PKP4, PLAAT1, PLAC8, PLCG2, PLD3, PLD4, PLEKHB2, PLLP, PLP1, PLPP3, PLPP4, PLXNA4, PMP2, PNMA2, POLR2F, POLR2K, PON2, POP7, PPFIBP1, PPIB, PPP1R16B, PPP2R3B, PPP3CA, PRC1, PRCP, PRDM8, PRDX1, PRDX4, PREPL, PRKAR2B, PRKX, PROX1, PRR7, PRRC2B, PSAT1, PSMA3, PSMA5, PTGDS, PTMA, PTN, PTPRC, PTPRZ1, PTS, PTTG1, PYCARD, QKI, R3HCC1, R3HDM2, RAB11A, RAB13, RAB31, RAB32, RAB33A, RAB3A, RAB4A, RABEP1, RACK1, RAD51AP1, RALYL, RAP2A, RASGEF1B, RBFOX2, RBP1, RBX1, REEP1, REEP2, REEP3, REV3L, RGCC, RGMA, RGMB, RGS10, RGS16, RGS20, RHOB, RHOBTB3, RHOC, RNASE6, RNASET2, RND3, RNF11, RNF144A, RNPS1, ROBO2, RPA3, RPL10, RPL10A, RPL11, RPL12, RPL13, RPL13A, RPL14, RPL15, RPL17, RPL18, RPL18A, RPL19, RPL21, RPL22, RPL23, RPL23A, RPL24, RPL26, RPL27, RPL27A, RPL28, RPL29, RPL3, RPL30, RPL31, RPL32, RPL34, RPL35, RPL35A, RPL36, RPL36A, RPL36AL, RPL37, RPL37A, RPL38, RPL39, RPL41, RPL5, RPL6, RPL7, RPL7A, RPL8, RPL9, RPLP0, RPLP1, RPLP2, RPS10, RPS11, RPS12, RPS13, RPS14, RPS15, RPS15A, RPS16, RPS17, RPS18, RPS19, RPS2, RPS20, RPS21, RPS23, RPS24, RPS25, RPS26, RPS27, RPS27A, RPS27L, RPS28, RPS29, RPS3, RPS3A, RPS4X, RPS5, RPS6, RPS7, RPS8, RPS9, RPSA, RRAGD, RRM2, RTN1, RTN4, RUNX1T1, RUNX3, S100A10, S100A11, S100A12, S100A13, S100A16, S100A4, S100A6, S100A8, S100A9, S100B, SALL3, SAMHD1, SAT1, SBK1, SBNO1, SCD, SCD5, SCG2, SCN2A, SCN3A, SCN3B, SCRG1, SCRT2, SDCBP, SEMA5A, SEPTIN2, SERF2, SERINC1, SERINC5, SERPINE2, SERPINI1, SESTD1, SEZ6L2, SGCD, SGK1, SGO1, SGO2, SH3BGRL3, SH3BP5, SHTN1, SIRT2, SKP1, SLC1A1, SLC1A3, SLC22A17, SLC44A1, SLC4A4, SLC6A11, SLC8A1, SLITRK2, SMC2, SMC4, SMDT1, SMOC1, SNAP25, SNCA, SNCG, SNF8, SNRNP25, SNRPB, SNRPD2, SNRPN, SNTG1, SNU13, SNX22, SNX3, SNX6, SORBS2, SOX10, SOX11, SOX2, SOX4, SOX6, SOX8, SPAG16, SPARC, SPARCL1, SPATA6, SPC25, SPI1, SPINT2, SPOCK1, SPP1, SPRY1, SPRY2, SRGAP3, SRGN, SRI, SRRM4, SSBP4, SSTR2, STMN1, STMN2, STMN4, STMP1, STRN, SUCLA2, SUDS3, SULF2, SUMO3, SURF1, SV2A, SVBP, SYNDIG1, SYNE2, SYP, SYT1, SYT11, SYT4, SYT6, TAF11, TAGLN, TAGLN3, TCEA2, TCEAL2, TCEAL7, TCF12, TCF4, TCF7L2, TCP1, TERF2IP, TF, TFPI, THSD7A, TIMM17A, TIMP1, TIMP3, TJP1, TLE1, TMA7, TMBIM6, TMEFF1, TMEM108, TMEM163, TMEM183A, TMEM35A, TMEM59L, TMIGD3, TMOD1, TMPO, TMSB10, TMSB4X, TMX4, TNC, TNFRSF12A, TNR, TNS3, TOMM7, TOP2A, TPGS2, TPT1, TPX2, TRAF4, TRIB2, TSC22D4, TSPAN15, TSPAN3, TSPAN7, TTC1, TTC9B, TTYH1, TUBA1A, TUBA1B, TUBA1C, TUBB, TUBB2A, TUBB2B, TUBB3, TUBB4A, TUBB4B, TUBB6, TUSC2, TUSC3, TXN, TXNRD1, TYMP, TYMS, TYROBP, UBA52, UBE2C, UBE2QL1, UBE2S, UBE2T, UBL5, UCHL1, UFC1, UGT8, UQCC6, UQCR11, UQCRH, UROS, USP1, VAMP2, VAMP8, VDAC3, VEGFB, VGF, VIM, VSNL1, VSTM2L, VTI1B, WASF1, WDR82, WNT7B, WSB1, XPR1, YBX1, YPEL3, YWHAB, YWHAE, YWHAG, YWHAH, YWHAZ, ZBED11, ZBTB20, ZC2HC1A, ZCCHC24, ZEB1, ZEB2, ZFHX3, ZFHX4, ZFP36L1, ZFP36L2, ZFTA, ZMIZ1, ZNF358, ZNF536, ZNF580, ZNF804A, ZNRF1, ZWINT, ZYG11B
Column: mmc4.xlsx-Table_S3-Unnamed_6

Paper: PMC11384947
